Gene lists read by software from the paper's tables and supplementary files (Rummagene). Names were converted to human gene symbols, whatever the organism studied; row order is not kept.

Genes (19): ACTR2, ACTRT3, CLPTM1L, COPS2, DTWD1, GALK2, GOPC, JAML, MPZL2, MPZL3, MTAP, MYNN, NAF1, ROS1, SECISBP2L, SH3PXD2A, STN1, TERT, TP63
Column: CAC2-44--s002.xlsx-SupTable_3-Unnamed_2

Genes (20): ASB15, BAK1, BPTF, BTN2A1, BTNL2, GALK2, HLA-C, HLA-DPA1, JAML, MPZL2, MTAP, MYNN, NF1, OAS2, PSORS1C1, PTPRG, RAB11FIP4, TERT, TP63, VTI1A
Column: CAC2-44--s002.xlsx-SupTable_7-Unnamed_5

Genes (12): ASB15, BAK1, BPTF, BTN2A1, BTNL2, HLA-C, MTAP, PTPRG, SECISBP2L, TERT, TP63, VTI1A
Column: CAC2-44--s002.xlsx-SupTable_8-Unnamed_3

Genes (12): ASB15, BAK1, BPTF, BTN2A1, BTNL2, GALK2, HLA-C, MTAP, PTPRG, TERT, TP63, VTI1A
Column: CAC2-44--s002.xlsx-SupTable_11-Unnamed_2

Paper: PMC10876189
